Paper: PMC11070714 (part 3 of 3)
Source: Rummagene, which extracts columns of genes from supplementary tables. Genes are given as human symbols even where the study used another organism, and not in the table's order.

Column: mmc2.xlsx-geneslist_MA-S_vs_UN-Gene_Name
Genes (2203): A2ML1, AARS2, ABCB1, ABCB8, ABCB9, ABCC4, ABCC6, ABCF1, ABHD11, ABHD6, ABHD8, ABI3, ABL2, ACAD10, ACBD5, ACO1, ACOT2, ACOT8, ACOX1, ACOX3, ACP6, ACSL4, ACTMAP, ACVR1B, ADARB1, ADAT3, ADCY3, ADCY7, ADCY9, ADGRB1, ADGRE2, ADNP, ADNP2, ADO, ADORA2B, ADORA3, ADPRH, ADRB2, ADSS2, AEN, AFF4, AGGF1, AGO1, AHI1, AHNAK, AIDA, AIM2, AK2, AK4, AK6, AKAP1, AKAP12, AKIRIN2, AKNA, AKR1C3, AKT1, AKTIP, ALDH1A2, ALDH9A1, ALG12, ALKBH2, ALOX12, ALOXE3, AMDHD2, AMPD2, AMPH, ANGEL2, ANGPT4, ANKRD13A, ANKRD13D, ANKRD33, ANKRD37, ANKRD9, ANKZF1, ANOS1, ANXA2, ANXA5, ANXA9, AOC1, AP1AR, AP1M2, AP2A1, AP5Z1, APAF1, APC, APEX1, APOL1, APOL2, APOL3, APOLD1, APPL2, AREG, ARFGAP3, ARFGEF2, ARFGEF3, ARG1, ARHGAP11A, ARHGAP12, ARHGAP19, ARHGAP27, ARHGAP31, ARHGAP9, ARHGDIA, ARHGEF17, ARHGEF18, ARHGEF37, ARHGEF5, ARHGEF6, ARID1A, ARID2, ARID4A, ARL3, ARL4A, ARL5A, ARL5B, ARL6IP5, ARL8B, ARMC5, ARMCX1, ARMCX3, ARMCX6, ARRB1, ARRDC3, ARSG, ARSK, ASAH1, ASB13, ASB6, ASB7, ASB8, ASCC1, ASH2L, ASPRV1, ATAT1, ATF3, ATF4, ATF7IP2, ATG14, ATG16L2, ATG2A, ATG9A, ATG9B, ATIC, ATP13A3, ATP6V0C, ATP6V1C1, ATP6V1D, ATP6V1F, ATP6V1G1, ATP6V1H, ATP8B2, ATP8B4, ATRN, AUTS2, B3GALNT1, B3GALT4, B3GNT7, B3GNT9, BAALC, BABAM2, BAG3, BAG4, BAIAP2L1, BAMBI, BASP1, BATF2, BATF3, BBS10, BBS4, BCAS2, BCL2A1, BCL2L1, BCL9, BCOR, BCS1L, BDP1, BEND7, BEX1, BEX2, BEX4, BHLHE40, BICD1, BICD2, BICRAL, BKGD, BLCAP, BLM, BLMH, BLOC1S3, BLVRB, BMF, BNIP1, BNIP3, BOD1, BOD1L1, BORCS6, BORCS8, BPGM, BRAT1, BRCA2, BRCC3, BRD1, BRD3, BRD8, BRI3, BRI3BP, BTBD10, BTBD19, BTBD2, BTK, BTN3A2, BTN3A3, C10orf71, C11orf96, C12orf76, C14orf93, C15orf62, C17orf107, C17orf67, C18orf21, C1GALT1C1, C21orf91, C2CD2L, C2CD5, C2orf15, C2orf68, C5orf15, C5orf58, C6orf136, CA2, CAB39, CAB39L, CABIN1, CABLES1, CALHM6, CAMK2G, CAMTA1, CARD11, CARD14, CARD16, CARD8, CASP1, CASP2, CASP7, CASP8, CASP9, CASS4, CAST, CASTOR2, CATIP, CATSPERE, CBFB, CBLB, CBX4, CBX7, CBX8, CBY1, CCDC154, CCDC43, CCDC47, CCDC50, CCDC69, CCDC93, CCDC97, CCDC9B, CCL19, CCL20, CCL22, CCL3, CCL3L3, CCL7, CCM2, CCM2L, CCND2, CCNF, CCNL1, CCNY, CCR1, CCR3, CCRL2, CCZ1, CD109, CD14, CD163, CD164, CD180, CD1D, CD200, CD22, CD244, CD247, CD274, CD300E, CD300LF, CD302, CD4, CD48, CD59, CD63, CD68, CD83, CDADC1, CDC123, CDC40, CDC42SE2, CDCA4, CDK19, CDK20, CDK4, CDK5R1, CDKL3, CDKN1A, CDKN1B, CDYL, CEACAM21, CEBPA, CEBPD, CELF3, CELSR3, CENPO, CENPW, CEP19, CEP250, CEP295, CEP295NL, CEP43, CEP44, CEP85, CEP97, CERS2, CERS4, CETP, CFAP119, CFAP54, CFP, CHAC1, CHAMP1, CHD8, CHI3L2, CHKA, CHM, CHMP2B, CHRNE, CHST13, CIAO1, CIART, CIITA, CIMIP2A, CKLF, CKLF-CMTM1, CKS2, CLCF1, CLCN4, CLCN6, CLCN7, CLDN12, CLEC11A, CLEC12A, CLEC1B, CLEC4A, CLIP4, CLMN, CLN8, CLPX, CMTM1, CMTM3, CMTM4, CNEP1R1, CNNM3, CNOT10, CNOT6L, CNOT8, CNST, COA1, COA5, COA6, COA7, COASY, COG4, COG8, COIL, COL13A1, COL15A1, COL1A1, COL9A3, COMMD5, COPS4, COQ8A, CORO1A, CORO2A, CORO6, COTL1, COX15, CPD, CPEB3, CPSF2, CREB5, CREBRF, CREG1, CREM, CRISPLD2, CRLF2, CRLF3, CRTAM, CRY1, CRYBG1, CSF1, CSF1R, CSGALNACT1, CSGALNACT2, CSK, CSKMT, CSNK1G1, CSNK1G2, CSRNP1, CSRP1, CSTB, CSTF1, CSTF2T, CTCF, CTDSP1, CTDSPL, CTDSPL2, CTH, CTNNBL1, CTNS, CTPS1, CTSA, CTSD, CTSL, CTSW, CTSZ, CTU1, CUEDC1, CUTA, CX3CR1, CXCL2, CXCL3, CXCL6, CXCL8, CXCR2, CXXC5, CXorf38, CYBRD1, CYP1A1, CYP1B1, CYP27A1, CYRIA, CYTH1, CYTH3, D2HGDH, DAGLB, DAPP1, DBF4, DBI, DBR1, DCAF12, DCLRE1C, DCP2, DCTD, DDHD1, DDI2, DDIAS, DDIT3, DDIT4L, DDTL, DDX10, DDX18, DDX21, DDX23, DDX39A, DDX42, DDX43, DECR1, DEF6, DEK, DENND2C, DENND2D, DENND4C, DENND5B, DGCR2, DGKE, DHCR7, DHRS1, DHRS13, DHRS7, DHTKD1, DICER1, DIPK1A, DLEC1, DLEU7, DLGAP5, DLX2, DMAC1, DMBX1, DMGDH, DNA2, DNAH17, DNAJA4, DNAJB14, DNAJB4, DNAJB9, DNAJC18, DNAJC27, DNAJC8, DNTTIP2, DOCK8, DOK1, DOK2, DOLK, DOT1L, DPEP2NB, DPF2, DPP7, DPP8, DR1, DRAM1, DRGX, DSC2, DSP, DSTYK, DTNBP1, DTX4, DUS2, DUS3L, DUSP10, DUSP11, DUSP16, DUSP3, DUSP5, DUSP6, DVL2, DYNC1LI1, DYNLT4, E2F2, E2F4, E2F6, E2F7, EAF1, EAPP, EBI3, EDEM3, EDN1, EEF1A1, EFCAB7, EGLN2, EGR1, EGR2, EGR3, EHBP1L1, EID3, EIF1, EIF2AK3, EIF2B4, EIF3A, EIF4A1, EIF4A3, EIF4E, EIF5A2, ELK3, ELMO2, ELMO3, ELMOD2, ELOVL7, EMID1, ENC1, ENKD1, ENOSF1, ENTPD7, EOMES, EPAS1, EPG5, EPHX3, EPN2, EPOR, EPS8, ERAP2, EREG, ERLIN1, ERP27, ESF1, ETF1, ETFB, ETFBKMT, ETS2, ETV5, ETV6, ETV7, EVI5L, F2RL1, F5, F8A1, FAHD1, FAM110A, FAM114A1, FAM120A, FAM120AOS, FAM151B, FAM168B, FAM174A, FAM174C, FAM184B, FAM20A, FAM216A, FAM217B, FAM220A, FAM234B, FAM43A, FAM50A, FAM89B, FAM8A1, FAR1, FASTKD2, FBH1, FBXL4, FBXO31, FBXO32, FBXO42, FCHO1, FCHO2, FCSK, FDX1, FES, FEZ2, FGD4, FGFR1, FGFRL1, FGL2, FHL3, FHOD1, FICD, FKBP15, FKBP4, FKBP6, FKBPL, FKRP, FLCN, FLI1, FMNL3, FNDC3A, FNIP1, FNIP2, FNTA, FOSB, FOSL1, FOSL2, FOXJ2, FOXN3, FPGT, FSCN1, FSD1L, FTCD, FUNDC1, FURIN, FUT7, FYB1, FYN, FZD5, G0S2, G6PC3, G6PD, GAB1, GABARAP, GADD45B, GALE, GALK1, GALM, GALNT1, GALNT7, GAPT, GARRE1, GARS1, GAS2L3, GAS6, GATA2, GATD1, GBA1, GBP4, GBP5, GCLC, GDAP2, GDF15, GDPD3, GET4, GFOD1, GGA2, GGPS1, GGT1, GGTA1, GHRL, GIMAP2, GIMAP4, GIMAP8, GIN1, GINS4, GIPR, GIT1, GIT2, GJA3, GJB2, GJB6, GLA, GLE1, GLIPR1, GLMP, GLRX, GLRX3, GLT8D1, GLTPD2, GM2A, GMCL1, GMPR, GNAI2, GNB4, GNL2, GNLY, GNPDA1, GON7, GPALPP1, GPATCH3, GPATCH4, GPD2, GPKOW, GPNMB, GPR137B, GPR141, GPR142, GPR150, GPR157, GPR162, GPR3, GPR4, GPR68, GPR84, GPRASP1, GPRASP2, GPRC5C, GPRIN3, GPX3, GPX7, GRAMD1B, GRAMD1C, GRK2, GRK3, GRPEL2, GRWD1, GSDMD, GSE1, GSKIP, GSN, GSTO1, GSTO2, GTF2E1, GTF2H1, GTF2I, GTF2IRD1, GTPBP6, GUCD1, GZF1, GZMA, GZMB, H2BC5, H2BC7, H3C1, H3C6, H4C1, HACD1, HAGH, HAUS6, HAVCR2, HBEGF, HBS1L, HCAR1, HCAR2, HCAR3, HCFC1, HCFC2, HCK, HDAC1, HDAC7, HDGFL3, HEATR4, HEATR5A, HENMT1, HERPUD1, HES1, HES4, HEXA, HEXB, HEY1, HGF, HHEX, HIC2, HIGD1A, HINT1, HINT3, HK2, HLA-DPA1, HLA-DPB1, HLA-DQA1, HLA-DQB1, HLX, HMBS, HMGCS1, HMGN4, HMGXB3, HMOX1, HMOX2, HNRNPA3, HNRNPF, HNRNPM, HOMER1, HOMER3, HOXA1, HPCAL4, HPS1, HPS4, HPS5, HPS6, HRH4, HSBP1, HSBP1L1, HSD11B2, HSD17B11, HSD17B13, HSD17B14, HSD17B7, HSD3B7, HSDL1, HSH2D, HSP90AA1, HSP90AB1, HSPA1B, HSPA9, HSPB1, HSPBAP1, HSPE1, HSPH1, HTRA2, HTRA4, HVCN1, HYAL1, HYAL2, HYDIN, HYLS1, HYPK, IARS1, IBA57, ID3, IDH1, IDH2, IDO1, IER5L, IFFO1, IFI30, IFIT1, IFIT2, IFIT5, IFT27, IGF2R, IGFLR1, IKBIP, IKBKE, IKZF1, IL12B, IL13RA1, IL15RA, IL16, IL17RA, IL1R1, IL21R, IL22RA2, IL2RB, IL3RA, IL6, IL6R, IL9R, ILF3, ILRUN, INHBA, INKA2, INPP4A, INPP5D, INPP5F, INSYN2B, INTS8, IPMK, IQCE, IRAG1, IRAG2, IRAK1, IRF1, IRF2BPL, IRS2, ISCA1, ISG15, ISL2, ITGA7, ITGB1, ITGB3BP, ITPA, ITPK1, ITPR1, JADE1, JADE2, JAKMIP2, JAML, JCHAIN, JDP2, JHY, JKAMP, JMJD1C, JMJD6, JMY, JOSD1, JRKL, JUN, KAT5, KBTBD6, KBTBD7, KBTBD8, KCNAB2, KCNH4, KCNJ2, KCNK6, KCP, KCTD12, KCTD13, KCTD7, KDM2A, KDM4A, KIAA0040, KIAA0753, KIAA2013, KIF1C, KIF23, KIF27, KIF3B, KIF3C, KIFC2, KIFC3, KIR2DL4, KISS1R, KLC4, KLF10, KLF11, KLF13, KLF4, KLF6, KLF9, KLHDC2, KLHDC7B, KLHL2, KLHL21, KLHL22, KLHL24, KLHL5, KLHL6, KLHL8, KLRF1, KLRG1, KMT5A, KPNB1, KRR1, KRT17, KRT23, KRT80, KY, LACTB2, LAMP1, LAT, LAT2, LAX1, LBHD1, LBR, LCAT, LCORL, LCP2, LDAF1, LDHB, LDLRAD4, LEO1, LEP, LEPROTL1, LETM2, LFNG, LGALS3, LGALS8, LGALSL, LHFPL2, LHFPL5, LIF, LIG3, LILRA1, LILRB2, LIMD2, LIMK1, LIN52, LINGO3, LIPT1, LIX1L, LMBRD1, LMBRD2, LMO2, LMO4, LNPEP, LNX2, LOC102724594, LONP1, LONRF3, LOXHD1, LPAR1, LPCAT1, LPCAT4, LPIN1, LRCH4, LRFN4, LRRC47, LRRC70, LRRC75A, LRRK2, LTA4H, LTB, LTBP2, LY9, LYRM2, LYRM7, LYSET, LYSMD1, LYSMD2, M6PR, MACROH2A1, MAFA, MAFB, MAFF, MAFG, MAFK, MAK, MANBAL, MANSC1, MAP1LC3B, MAP2K4, MAP3K14, MAP3K3, MAP3K6, MAP3K7CL, MAP3K8, MAP4K2, MAP7D3, MAPK1, MAPK14, MAPK3, MAPK6, MARCKSL1, MARK2, MATK, MAU2, MAZ, MBD2, MBD6, MBP, MCC, MCM2, MCMBP, MCOLN1, MCPH1, MCRIP2, MCUR1, ME2, MED16, MED18, MED22, MED25, MED28, MED31, MEF2C, MEFV, MEGF9, MEIOC, MERTK, METTL4, MFAP3L, MFSD1, MFSD12, MFSD8, MGA, MGAT1, MGLL, MIA2, MIA3, MICA, MICALL2, MICB, MIER2, MILR1, MIMS1, MINDY1, MKNK1, MKNK2, MKRN1, MLKL, MMP19, MNDA, MNMIP1, MOAP1, MOB3B, MOB3C, MORF4L2, MPC1, MPDU1, MPEG1, MPHOSPH6, MPZL1, MPZL2, MR1, MRNIP, MROH1, MRPL10, MRPS2, MRPS24, MRPS27, MRRF, MRTFA, MT1E, MT1F, MT1G, MT1H, MT1M, MT1X, MT2A, MTCH2, MTFMT, MTHFD1L, MTHFD2L, MTHFR, MTIF3, MVK, MXD3, MXI1, MYBBP1A, MYBL1, MYBL2, MYH11, MYLK4, MYO1F, MYO7B, MYOM2, N4BP2, NAA60, NAB2, NACC1, NACC2, NAF1, NAGLU, NAGPA, NAPA, NARS1, NATD1, NAXE, NBPF19, NBR1, NCF1, NCK1, NCKAP5L, NCOA1, NCOR2, NCR3LG1, NDC80, NDE1, NDST3, NDUFB9, NDUFS1, NEK1, NEK7, NEK9, NEMP1, NEU1, NEU3, NEU4, NEURL2, NFAM1, NFATC3, NFE2, NFE2L1, NFE2L2, NFIC, NFX1, NFXL1, NHLRC1, NHSL2, NIBAN1, NINJ2, NIPAL4, NKX3-1, NLN, NLRC4, NLRP1, NLRP3, NLRP6, NLRX1, NMB, NMD3, NMI, NOC3L, NOD1, NOL4L, NOMO3, NOS1AP, NOSIP, NOTCH2NLC, NOTCH3, NPC1, NPIPB4, NPM1, NPPA, NPR2, NPRL2, NPTX1, NR1D1, NR1D2, NR1I3, NR4A1, NR4A2, NR4A3, NRDE2, NRIP3, NRROS, NSD2, NSD3, NSFL1C, NSMAF, NSMCE2, NSUN4, NSUN6, NT5C, NT5C3A, NT5DC3, NT5DC4, NTNG2, NUAK2, NUDT14, NUDT2, NUFIP1, NUP188, NUP214, NUP50, NUS1, NXT1, OAS1, OAS3, OASL, OAZ2, OCRL, ODC1, OPRL1, OPTN, OR7C1, OR9A4, ORAI1, ORAI2, OSBPL6, OSGIN1, OSM, OTUD3, OTX1, OVCH1, OXER1, OXSM, OXSR1, P2RX4, P2RY10, P2RY13, P2RY14, P2RY6, PACS1, PADI2, PAFAH2, PAG1, PAK1IP1, PALM2AKAP2, PALS1, PANK2, PAPOLG, PAQR8, PARP10, PARP16, PATL1, PAXIP1, PBDC1, PCF11, PCID2, PCMTD1, PCMTD2, PCTP, PDCD1LG2, PDE12, PDE2A, PDE4B, PDE4DIP, PDE7A, PDE7B, PDE9A, PDK4, PDLIM2, PDPR, PDS5B, PDXDC1, PECAM1, PER1, PER3, PERP, PEX1, PEX12, PEX2, PEX6, PGAP1, PGD, PGGT1B, PGPEP1, PHACTR1, PHC2, PHF12, PHF13, PHF19, PHF2, PHF21A, PHGDH, PHKG2, PHLDA2, PHLDB1, PHOSPHO1, PI4K2A, PIGA, PIGS, PIGV, PIGX, PIK3CD, PIK3IP1, PIM3, PINK1, PIP4P1, PIP4P2, PIPOX, PJA1, PJA2, PKN2, PLA2G4C, PLAU, PLBD2, PLCL1, PLCL2, PLCXD1, PLD1, PLD2, PLD6, PLEK, PLEKHA2, PLEKHB2, PLEKHG2, PLEKHG3, PLEKHM1, PLEKHM3, PLEKHO1, PLIN2, PLIN3, PLK3, PLOD1, PLPP3, PNKD, PNP, PNPLA8, POC5, POFUT1, POLA1, POLB, POLD3, POLD4, POLG2, POLI, POLR1A, POLR1C, POLR1F, POLR2E, POLR3E, POU2F2, PPARA, PPARG, PPFIBP2, PPIF, PPM1F, PPM1M, PPM1N, PPP1CC, PPP1R10, PPP1R12B, PPP1R15A, PPP1R15B, PPP1R16B, PPP1R27, PPP1R3B, PPP1R3E, PPP3CC, PPP4R4, PRDM1, PRDM5, PRELID1, PRF1, PRICKLE3, PRKACA, PRKACB, PRKAR1A, PRKCQ, PRKD2, PRNP, PROC, PROK2, PRR11, PRR5L, PRRG4, PRSS36, PRUNE1, PRXL2C, PSAT1, PSD, PSD4, PSIP1, PSKH1, PSMB10, PSMB9, PSMG1, PTGER4, PTGES, PTGR3, PTP4A2, PTP4A3, PTPN23, PTPRC, PTPRN2, PTTG1IP, PURB, PUS7, PXDC1, PXN, PYCARD, PYCR1, PYGO2, QNG1, QPCTL, QPRT, RAB11FIP1, RAB11FIP4, RAB13, RAB1A, RAB20, RAB29, RAB32, RAB36, RAB37, RAB3A, RAB3D, RAB3IL1, RAB8A, RAB9A, RABGAP1L, RABGEF1, RABGGTA, RAC1, RAD51B, RAD51D, RAD9A, RAI2, RALGAPA1, RALGDS, RAMP3, RANBP1, RANBP3, RANBP6, RAP1A, RASD1, RASD2, RASGEF1B, RASGRP2, RASGRP3, RASGRP4, RASSF1, RAVER1, RB1CC1, RBBP6, RBKS, RBL2, RBM15, RBM19, RBM43, RCBTB1, RCL1, RCN1, RCSD1, RD3L, RDH13, RDH5, RDX, RENBP, REPIN1, RERE, RETREG1, RETREG3, RETSAT, RFC2, RFFL, RFX8, RGCC, RGP1, RGS12, RGS14, RGS18, RGS19, RGS2, RGS3, RHBDD3, RHCG, RHD, RHEB, RHOBTB2, RIGI, RIMOC1, RIN3, RINL, RIOK3, RIOX1, RIPOR2, RLF, RMI1, RNASE6, RNASE7, RNASEK, RNASEL, RNF103-CHMP3, RNF135, RNF141, RNF144B, RNF166, RNF168, RNF185, RNF19B, RNF20, RNF216, RNF25, RNF4, RNF5, RNH1, RNLS, RNMT, RNPEP, ROR1, RORA, RPA4, RPF2, RPL22L1, RPL36A, RPL39L, RPP30, RPRD2, RPS16, RPS27, RPS28, RPS6KA1, RPS6KA2, RPTOR, RPUSD1, RPUSD4, RRAD, RRAGB, RRAGC, RRAGD, RREB1, RRM2, RRM2B, RRP1, RRP15, RRP36, RSAD2, RSBN1L, RSKR, RSL1D1, RTKN2, RTL10, RTN2, RUBCN, RUBCNL, RUNDC1, RUNX2, RUNX3, RUSC2, RUVBL1, RXRA, RYBP, S100A3, S1PR5, SAAL1, SACK1F, SACK1G, SAMD3, SAMD9, SAMD9L, SAMTOR, SANBR, SAP130, SAP30L, SAT2, SAXO6, SCAP, SCG2, SCNM1, SCRT2, SCYL3, SDC2, SDC4, SDSL, SEC13, SEC22B, SEC23A, SEC24A, SEC24D, SEC62, SEL1L, SELENOH, SELENOO, SEM1, SEMA3F, SEMA4A, SEMA4B, SEMA6A, SENP6, SEPHS2, SEPTIN9, SERINC2, SERINC5, SERPINB1, SERPINB2, SERPINB6, SERPINB9, SERPINH1, SERTAD1, SESN3, SETD1B, SETD2, SETDB1, SETDB2, SETMAR, SEZ6, SF3A3, SFMBT2, SFPQ, SFR1, SFXN1, SGK1, SGK3, SGPL1, SGPP1, SGSH, SGTB, SH2B3, SH3BP1, SH3RF1, SHMT1, SHQ1, SIGLEC10, SIGLEC7, SIGLEC9, SIPA1, SIRPB2, SIRT1, SIRT5, SIX4, SKIC3, SLAMF7, SLBP, SLC12A4, SLC15A4, SLC16A1, SLC17A9, SLC19A1, SLC1A4, SLC20A1, SLC25A11, SLC25A13, SLC25A16, SLC25A20, SLC25A25, SLC25A26, SLC25A27, SLC25A33, SLC25A34, SLC25A42, SLC25A44, SLC25A51, SLC26A11, SLC27A2, SLC2A1, SLC30A1, SLC31A2, SLC33A2, SLC35E2B, SLC35F2, SLC38A1, SLC38A6, SLC38A7, SLC39A1, SLC39A4, SLC3A2, SLC40A1, SLC43A1, SLC43A3, SLC44A2, SLC4A2, SLC4A7, SLC5A3, SLC5A9, SLC66A1, SLC67A2, SLC68A1, SLC6A12, SLC6A16, SLC7A1, SLC7A5, SLC7A7, SLC9A5, SLCO4A1, SLFN11, SLFN12, SLIT3, SLX9, SMAD3, SMAD7, SMAP2, SMARCA2, SMARCD2, SMCO4, SMCR8, SMG8, SMIM13, SMIM14, SMIM26, SMIM35, SMPD1, SMS, SNAI1, SNAI3, SNAP23, SNAPC1, SNAPC2, SNRNP35, SNRPA1, SNRPD2, SNX27, SNX6, SNX8, SNX9, SOCS1, SOCS3, SORL1, SOWAHD, SPAG1, SPAG5, SPAG9, SPART, SPAST, SPATA12, SPATA25, SPATA6, SPATS2L, SPDL1, SPEN, SPHK1, SPIN4, SPINK1, SPINT1, SPIRE1, SPMIP1, SPNS1, SPNS2, SPOCK2, SPRING1, SPRYD3, SPSB1, SPSB2, SPTBN1, SPTBN4, SPTLC2, SPTSSA, SRC, SRGAP2C, SRP54, SRRD, SRSF2, SRSF3, SRSF6, SRSF7, SS18L1, SSBP1, SSBP3, SSH2, SSH3, SSRP1, ST3GAL2, ST3GAL4, ST3GAL5, ST3GAL6, ST8SIA4, STAM, STARD7, STARD8, STEAP4, STIM2, STK11, STK17A, STK36, STK38, STMN1, STN1, STOX2, STRADA, STRN4, STT3B, STX1A, STX1B, STX4, STX6, STXBP3, STXBP5, SUFU, SUGP1, SUPT20H, SUSD3, SWAP70, SYK, SYN1, SYNE3, SYT11, SYT2, TACC3, TACSTD2, TADA2B, TAF12, TAF9, TAOK2, TAOK3, TAPBPL, TASL, TATDN3, TBC1D10C, TBC1D15, TBC1D2, TBC1D2B, TBC1D32, TBC1D7, TBC1D8, TBCC, TBX21, TBXAS1, TCAF2, TCEAL4, TCEAL8, TCEAL9, TCEANC2, TCFL5, TCTN1, TDRD9, TEKTIP1, TET3, TEX10, TEX54, TFB1M, TFB2M, TFEB, TFRC, TGFA, TGFBR1, TGFBR2, TGIF1, TGM1, TGM3, THAP1, THAP2, THAP7, THAP9, THOC6, THRA, THUMPD2, THUMPD3, TIGAR, TIGD3, TIGD6, TIMM44, TIMP1, TIPE1, TIPE2, TIRAP, TKT, TKTL1, TLCD2, TLR1, TLR10, TLR4, TLR6, TLR8, TM6SF1, TM7SF2, TM9SF2, TM9SF4, TMCC1, TMCO6, TMEM101, TMEM106A, TMEM121B, TMEM128, TMEM129, TMEM138, TMEM144, TMEM154, TMEM169, TMEM185A, TMEM185B, TMEM192, TMEM243, TMEM250, TMEM255A, TMEM255B, TMEM38B, TMEM43, TMEM45B, TMEM63A, TMEM69, TMEM70, TMIGD3, TMLHE, TMOD2, TMPRSS4, TMX2, TNF, TNFAIP2, TNFRSF10B, TNFRSF10C, TNFRSF10D, TNFRSF9, TNFSF10, TNFSF13B, TNFSF14, TNFSF15, TNIP1, TNRC18, TNRC6C, TOGARAM2, TOLLIP, TOM1, TOMM40L, TOPORS, TOX2, TP53INP1, TPK1, TPM1, TPR, TPRA1, TPRG1, TRA2B, TRABD, TRADD, TRAF3IP2, TRAF5, TRAFD1, TRANK1, TRAPPC12, TRAPPC2L, TRERF1, TRIB1, TRIB3, TRIM25, TRIM27, TRIM33, TRIM36, TRIM8, TRIO, TRIP4, TRMT1L, TRMT2A, TRMT5, TRPM2, TRPM7, TRPS1, TRPV5, TSC22D3, TSEN34, TSGA10, TSHZ3, TSLIG3C, TSNARE1, TSPAN16, TSPAN17, TSPAN3, TST, TTC13, TTC14, TTC22, TTC32, TTC8, TTLL4, TTYH3, TUBA4A, TUBB2A, TUBB6, TUBGCP3, TUBGCP4, TULP2, TULP4, TUSC2, TWF2, TXNDC17, TXNDC9, TXNRD2, TYK2, UAP1L1, UBA3, UBAC1, UBAP1, UBAP2, UBAP2L, UBASH3B, UBE2S, UBN2, UBR2, UBTD2, UCK1, UGCG, UMPS, UNC119, UNC119B, UPF2, UPRT, UQCC1, UQCC3, UQCC5, USB1, USF1, USF3, USP19, USP20, USP33, USP36, USP49, UTP15, UTP25, UTP4, VAC14, VAT1, VCF1, VEGFA, VILL, VIPAS39, VIRMA, VKORC1, VMP1, VNN2, VPS11, VPS18, VPS25, VPS26A, VPS26B, VPS37B, VPS39, VPS72, VSIR, WASHC2A, WASHC2C, WASHC5, WDR43, WDR73, WDR77, WDR81, WDR82, WDSUB1, WEE1, WIPI2, WRAP73, WSB1, WSB2, WWC3, WWTR1, XAF1, XKR8, XPC, XXYLT1, XYLB, XYLT1, YARS1, YBX1, YPEL3, YY1, ZAP70, ZBTB10, ZBTB16, ZBTB18, ZBTB2, ZBTB21, ZBTB40, ZBTB43, ZBTB45, ZBTB6, ZBTB7B, ZC3H10, ZC3H12C, ZC3H8, ZC3HAV1, ZCCHC14, ZCCHC2, ZCCHC9, ZEB2, ZER1, ZFHX3, ZFP36, ZFP36L1, ZFP36L2, ZFP92, ZFYVE16, ZFYVE26, ZKSCAN3, ZKSCAN4, ZKSCAN8, ZMAT5, ZMYND8, ZNF10, ZNF100, ZNF101, ZNF106, ZNF107, ZNF138, ZNF14, ZNF142, ZNF148, ZNF165, ZNF174, ZNF18, ZNF180, ZNF200, ZNF211, ZNF212, ZNF213, ZNF222, ZNF224, ZNF25, ZNF254, ZNF257, ZNF263, ZNF267, ZNF275, ZNF292, ZNF319, ZNF331, ZNF33A, ZNF396, ZNF398, ZNF407, ZNF429, ZNF43, ZNF433, ZNF486, ZNF490, ZNF493, ZNF518A, ZNF552, ZNF562, ZNF592, ZNF595, ZNF600, ZNF622, ZNF623, ZNF641, ZNF644, ZNF652, ZNF668, ZNF671, ZNF675, ZNF681, ZNF697, ZNF699, ZNF718, ZNF721, ZNF737, ZNF740, ZNF768, ZNF77, ZNF777, ZNF780A, ZNF8, ZNF83, ZNF84, ZNF91, ZNRF2, ZSCAN16, ZSCAN21, ZSCAN25, ZSCAN26, ZSCAN32, ZZZ3

Column: mmc2.xlsx-geneslist_MA-R_vs_MA-S-Gene_ID
Genes (260): ABHD17C, ABLIM1, ACP5, ADARB1, ADGRE2, ADSS2, AGO1, AKT1, AKTIP, ALDH9A1, ANKDD1A, ANKRD13D, ANKRD28, ANKRD42, ANKRD9, ARL3, ASCL2, ASH2L, AXIN1, B3GALT6, B3GNT8, BBC3, BCAT1, BICD2, BMP6, BOD1L1, BPGM, BRCC3, BRD1, BTG1, BTN2A2, CABLES1, CASS4, CBFB, CCL3, CCL3L3, CCL4, CCL4L2, CCNL1, CCNY, CEBPD, CHGB, CHLSN, CHSY1, CIAO1, CLEC1A, CLIC4, CLIP4, CMTM1, CNIH1, CNNM3, CREM, CRY1, CRYL1, CSF1, CSF1R, CTBP1, CXCR2, DOT1L, DSTYK, DUSP6, EGR2, EGR3, ELK3, EML4, ETV5, EXTL3, F2RL1, FAM174A, FAM193A, FBRSL1, FFAR2, FGFR1, FGFRL1, FOXK2, FOXN3, FRMD4B, FURIN, GALNT1, GCH1, GIT1, GNA11, GNAS, GNB4, GPAT3, GPRC5C, GPX3, GPX7, GRK2, H2BC18, HCAR3, HDAC5, HECA, HHEX, HIBADH, HSD3B7, IDE, IDH2, IER5L, INPP5A, IQCE, IRAG1, IRF2BPL, JDP2, JKAMP, JOSD1, JRKL, JUND, KCTD20, KIAA0040, KIAA0930, KIAA2013, KIF13A, KIF3C, KLHL2, KMT5A, LAIR1, LEPROTL1, LFNG, LIMK1, LMBRD1, LMNB1, LOC102724428, LRRC3, LRRC70, MAMLD1, MANBAL, MAP2K4, MBD2, MED18, MEF2C, METRNL, MFSD2A, MGST1, MIDN, MOB3B, MSC, MT1A, MT1E, MT1G, MT1H, MT1M, MT1X, MT2A, MTIF3, NBN, NDC80, NFKBID, NFKBIZ, NHSL2, NKX3-1, NLRC4, NRARP, NSF, NUAK2, NUP210, ORAI1, ORM1, ORM2, PBX3, PDCL3, PDE4B, PECAM1, PHF24, PIGA, PLEK, PNKD, PNPLA8, PPM1F, PPP1R3B, PRKAR1A, PRR5L, PTGER4, QKI, RAB3D, RANBP6, RAPGEF1, REEP3, RGS14, RHOB, RHOV, RIPK2, RMI1, RNASEL, RNF168, RNF175, RNF19B, RRM2B, RUBCNL, RUNX2, RXRA, SAV1, SEMA4B, SFR1, SH2D3C, SIGLEC9, SIRPB2, SLBP, SLC11A2, SLC15A4, SLC25A33, SLC39A8, SLC40A1, SLC6A8, SMARCA2, SMIM14, SNAI1, SOCS3, SPEN, SPNS1, SPTLC2, SS18L1, SSBP3, ST8SIA4, STK17A, STK24, STX6, STXBP5, TADA2B, TFRC, TGFBR2, TIFA, TIMP1, TIRAP, TLR6, TMEM158, TMEM168, TMEM185A, TNF, TNRC6C, TOGARAM1, TOMM40L, TPST2, TRIM28, TRIM8, TSHZ1, TTL, TUBA4A, TWF2, TXNDC9, UAP1L1, UBTD2, USP7, VKORC1, WSB1, XKR8, XYLT1, ZBTB18, ZC3H12A, ZEB2, ZFP36, ZFTRAF1, ZNF18, ZNF362, ZNF398, ZNF623, ZNF652, ZNF777, ZNRF2, ZSCAN26

Column: mmc2.xlsx-geneslist_MA-R_vs_MA-S-Gene_Name
Genes (259): ABHD17C, ABLIM1, ACP5, ADARB1, ADGRE2, ADSS2, AGO1, AKT1, AKTIP, ALDH9A1, ANKDD1A, ANKRD13D, ANKRD28, ANKRD42, ANKRD9, ARL3, ASCL2, ASH2L, AXIN1, B3GALT6, B3GNT8, BBC3, BCAT1, BICD2, BMP6, BOD1L1, BPGM, BRCC3, BRD1, BTG1, BTN2A2, CABLES1, CASS4, CBFB, CCL3, CCL3L3, CCL4, CCL4L2, CCNL1, CCNY, CEBPD, CHGB, CHLSN, CHSY1, CIAO1, CLEC1A, CLIC4, CLIP4, CMTM1, CNIH1, CNNM3, CREM, CRY1, CRYL1, CSF1, CSF1R, CTBP1, CXCR2, DOT1L, DSTYK, DUSP6, EGR2, EGR3, ELK3, EML4, ETV5, EXTL3, F2RL1, FAM174A, FAM193A, FBRSL1, FFAR2, FGFR1, FGFRL1, FOXK2, FOXN3, FRMD4B, FURIN, GALNT1, GCH1, GIT1, GNA11, GNAS, GNB4, GPAT3, GPRC5C, GPX3, GPX7, GRK2, H2BC18, HCAR3, HDAC5, HECA, HHEX, HIBADH, HSD3B7, IDE, IDH2, IER5L, INPP5A, IQCE, IRAG1, IRF2BPL, JDP2, JKAMP, JOSD1, JRKL, JUND, KCTD20, KIAA0040, KIAA0930, KIAA2013, KIF13A, KIF3C, KLHL2, KMT5A, LAIR1, LEPROTL1, LFNG, LIMK1, LMBRD1, LMNB1, LRRC3, LRRC70, MAMLD1, MANBAL, MAP2K4, MBD2, MED18, MEF2C, METRNL, MFSD2A, MGST1, MIDN, MOB3B, MSC, MT1A, MT1E, MT1G, MT1H, MT1M, MT1X, MT2A, MTIF3, NBN, NDC80, NFKBID, NFKBIZ, NHSL2, NKX3-1, NLRC4, NRARP, NSF, NUAK2, NUP210, ORAI1, ORM1, ORM2, PBX3, PDCL3, PDE4B, PECAM1, PHF24, PIGA, PLEK, PNKD, PNPLA8, PPM1F, PPP1R3B, PRKAR1A, PRR5L, PTGER4, QKI, RAB3D, RANBP6, RAPGEF1, REEP3, RGS14, RHOB, RHOV, RIPK2, RMI1, RNASEL, RNF168, RNF175, RNF19B, RRM2B, RUBCNL, RUNX2, RXRA, SAV1, SEMA4B, SFR1, SH2D3C, SIGLEC9, SIRPB2, SLBP, SLC11A2, SLC15A4, SLC25A33, SLC39A8, SLC40A1, SLC6A8, SMARCA2, SMIM14, SNAI1, SOCS3, SPEN, SPNS1, SPTLC2, SS18L1, SSBP3, ST8SIA4, STK17A, STK24, STX6, STXBP5, TADA2B, TFRC, TGFBR2, TIFA, TIMP1, TIRAP, TLR6, TMEM158, TMEM168, TMEM185A, TNF, TNRC6C, TOGARAM1, TOMM40L, TPST2, TRIM28, TRIM8, TSHZ1, TTL, TUBA4A, TWF2, TXNDC9, UAP1L1, UBTD2, USP7, VKORC1, WSB1, XKR8, XYLT1, ZBTB18, ZC3H12A, ZEB2, ZFP36, ZFTRAF1, ZNF18, ZNF362, ZNF398, ZNF623, ZNF652, ZNF777, ZNRF2, ZSCAN26
